Source: Rummagene, which extracts columns of genes from supplementary tables. Genes are given as human symbols even where the study used another organism, and not in the table's order.

Genes (2133): A4GALT, AAAS, AATF, ABCA13, ABCB1, ABCG1, ABHD15, ABHD17A, ABHD4, ABHD5, ABL1, ABLIM2, ABLIM3, ABRAXAS2, ABTB2, ACACA, ACAN, ACAP3, ACER3, ACOT7, ACP3, ACSF3, ACTG1, ACTR2, ACYP2, ADAM12, ADAM17, ADAM19, ADAMTS1, ADAMTS19, ADAMTS2, ADAMTSL2, ADAMTSL4, ADAP1, ADAR, ADARB2, ADCK5, ADCY5, ADD1, ADGRA2, ADGRB1, ADGRD1, ADGRG1, ADGRL2, ADGRV1, ADORA2B, ADPRS, ADRA1D, ADRM1, ADSL, AFAP1L2, AFG1L, AGBL5, AGPAT3, AGRN, AHR, AHSA1, AIF1L, AIP, AKAP12, AKAP8L, AKIRIN2, AKT1, AKTIP, ALAS1, ALDH4A1, ALDH5A1, ALKBH7, ALPL, ALS2CL, ALYREF, AMBRA1, AMD1, AMOTL1, AMOTL2, AMZ1, ANAPC11, ANAPC16, ANGPTL2, ANGPTL6, ANK2, ANKFY1, ANKLE2, ANKRD11, ANKRD13B, ANKRD9, ANLN, ANPEP, ANXA6, AP1B1, AP1M1, AP2A1, AP2A2, AP2S1, AP5Z1, APBA3, APCDD1, APEH, APMAP, APOC1, APOE, APOL1, APOL4, APOL6, ARAP3, ARC, ARFGAP2, ARFGEF3, ARHGAP1, ARHGAP28, ARHGAP33, ARHGAP4, ARHGAP42, ARHGAP45, ARHGDIA, ARHGDIG, ARHGEF2, ARHGEF40, ARIH2, ARL2, ARL3, ARL6IP5, ARL6IP6, ARL8A, ARMC5, ARMC6, ARPC3, ARPC4, ARPC5, ARRB2, ARVCF, ASB1, ASCL2, ASF1B, ASIC1, ASPSCR1, ASTN1, ATAD2, ATAD3A, ATAD3B, ATAD3C, ATAT1, ATCAY, ATF4, ATF5, ATG4D, ATG5, ATP11A, ATP13A2, ATP1A3, ATP5F1D, ATP6V1H, ATP8A1, ATPAF2, ATXN10, ATXN1L, AURKA, AURKAIP1, AVPR1A, AVPR2, AXIN1, AXIN2, AXL, B3GALT1, B3GALT4, B4GALNT1, B4GALT3, B4GALT7, BABAM2, BACH2, BAG3, BAG4, BAHD1, BAP1, BAX, BBS2, BCAP31, BCKDK, BCL11A, BCL6B, BGN, BHLHE22, BIN1, BIRC5, BIRC7, BLOC1S2, BMF, BMPER, BMPR1B, BNIP1, BOK, BPGM, BPNT1, BRAT1, BRD1, BRI3BP, BRINP2, BRIP1, BRPF1, BRSK2, BSDC1, BSG, BTBD6, BTF3L4, BTG3, BUB1B, BUB3, C11orf24, C11orf96, C12orf57, C19orf25, C1D, C1QB, C1QC, C1QL1, C1QL4, C1orf122, C2CD4C, C2orf72, C3, C8orf82, CA11, CA12, CA2, CA8, CABLES2, CABYR, CACHD1, CACNA1B, CACNA1C, CACNA1G, CACNA1H, CACNA1I, CACNA2D2, CACNB1, CACTIN, CADM1, CADM3, CALB1, CALB2, CALD1, CALR, CAMK2B, CAMK2D, CAMK2N1, CAMSAP1, CAMSAP3, CANT1, CAPN15, CAPNS1, CAPZA2, CARHSP1, CARM1, CASKIN1, CASKIN2, CASP4, CASQ1, CASZ1, CBARP, CBFA2T2, CBFB, CBL, CBLN2, CBLN4, CBX2, CBX4, CBX6, CCDC112, CCDC167, CCDC43, CCDC6, CCDC74A, CCDC77, CCDC88C, CCL2, CCM2, CCNB1IP1, CCND1, CCND2, CCT3, CCT8, CD248, CD276, CD2BP2, CD34, CD52, CD82, CD83, CDC23, CDC25A, CDC34, CDC37, CDC42, CDC5L, CDC6, CDCA4, CDCA7, CDCP1, CDH11, CDH15, CDH22, CDH23, CDH4, CDH8, CDK10, CDK11B, CDK2AP2, CDKN1C, CDKN2B, CDKN2D, CDON, CDPF1, CDT1, CDV3, CEBPG, CELSR1, CELSR2, CELSR3, CEMIP, CEMIP2, CENPK, CENPM, CENPN, CEP85, CEP85L, CERK, CERS5, CETN3, CGN, CHAC2, CHD5, CHEK1, CHID1, CHLSN, CHML, CHMP2A, CHMP4B, CHRDL2, CHRNA4, CHST1, CHST10, CHST3, CHST7, CHSY1, CIRBP, CISH, CKAP2L, CKB, CKS2, CLASRP, CLCN2, CLCN6, CLCN7, CLDN10, CLIC4, CLPB, CLPP, CLTB, CLU, CLVS2, CMIP, CMPK1, CMTR1, CMTR2, CNOT11, CNOT3, CNP, CNRIP1, COA5, COA6, COBLL1, COIL, COL18A1, COL1A1, COL4A1, COL4A2, COL5A1, COL6A1, COL6A3, COL7A1, COL9A3, COLGALT2, COMMD4, COMMD9, COPG2, COPS8, CORO1C, COX19, COXFA4L2, CPSF1, CPSF4, CPT1C, CRABP2, CRACDL, CREG1, CRH, CRIPT, CRK, CRKL, CRLF3, CRMP1, CRTC1, CRTC3, CRYM, CSGALNACT1, CSMD2, CSNK1E, CSNK1G2, CSPG4, CSPG5, CSTF2T, CTBP2, CTR9, CTSS, CTTNBP2NL, CUL2, CUL7, CUX2, CX3CL1, CXCL8, CYB5R3, CYBC1, CYP27C1, CYRIB, DACH1, DACT1, DALRD3, DAPK3, DAXX, DAZAP1, DCAF1, DCAF15, DCAF7, DCLK2, DCLRE1B, DCP1A, DCTN2, DCTPP1, DCUN1D5, DCX, DCXR, DDA1, DDAH1, DDAH2, DDB1, DDB2, DDIT3, DDIT4, DDOST, DDX39A, DDX41, DDX50, DEDD, DEDD2, DELE1, DENND6B, DEPDC1B, DESI1, DGAT1, DGCR8, DGKQ, DHDDS, DHH, DHPS, DHX30, DHX58, DHX8, DIO2, DIRAS1, DISC1, DISP3, DKK3, DLG5, DLK1, DLL4, DMAC2, DMRT2, DMRTA2, DMWD, DNA2, DNAJB6, DNAJC11, DNAJC5, DNAJC7, DNER, DNMT3A, DNPEP, DOC2B, DOCK1, DOHH, DOK4, DOK6, DOLPP1, DOT1L, DPEP1, DPF2, DPP3, DPP7, DPP9, DPYSL5, DRAM1, DSN1, DTX3L, DTYMK, DUSP16, DUSP26, DUSP9, DVL1, DYRK1B, DYSF, E2F1, E2F2, E2F6, E2F7, E4F1, EAF1, ECE1, ECEL1, ECI1, ECSCR, ECT2, EDA, EDC4, EDEM2, EDF1, EDN2, EEF1A2, EEF2, EEPD1, EFNA1, EFNA4, EFNA5, EGFL7, EHBP1, EHD4, EHMT2, EID2, EIF1, EIF1AY, EIF1B, EIF2B2, EIF3D, EIF3I, EIF4A3, EIF4G1, EIF5A, ELAVL3, ELAVL4, ELF3, ELF4, ELFN1, ELMO2, ELN, ELOVL6, ELP6, EML4, EMP3, ENTPD4, ENTR1, ENTREP2, EPAS1, EPB41, EPHA7, EPHB2, EPHB3, EPOR, EPS8, ERBB4, ERC2, ERCC2, ERO1B, ESF1, ESPNL, ESRRA, ESS2, ETS1, ETV3, ETV4, EVL, EXOC6, EXOC7, EXTL1, F2R, F2RL2, FAAP100, FABP7, FADD, FAF1, FAH, FAHD1, FAIM2, FAM124B, FAM131A, FAM162B, FAM163A, FAM167A, FAM174C, FAM184B, FAM193A, FAM20C, FAM222A, FAM234A, FAM241B, FAM32A, FAM43A, FAM53B, FAM78A, FANCA, FANCE, FANCI, FARSA, FARSB, FASN, FAT4, FBLIM1, FBLL1, FBLN1, FBLN2, FBRSL1, FBXL18, FBXL19, FBXL4, FBXO21, FBXO31, FBXO5, FBXW5, FCER1G, FCHSD1, FCHSD2, FDFT1, FEZF1, FGD1, FGF18, FGF9, FGFBP3, FGFR3, FGFRL1, FHDC1, FICD, FIGNL1, FJX1, FKBP14, FKBP2, FKBP5, FLAD1, FLI1, FLT4, FLVCR2, FLYWCH2, FMOD, FNDC10, FNDC11, FOLR2, FOSL2, FOXH1, FOXK2, FOXN2, FOXO6, FOXP2, FOXP4, FREM2, FRMD4A, FRMD8, FRMPD1, FSCN1, FSD1, FSTL3, FURIN, FYCO1, FZD1, FZD2, FZR1, GABARAP, GABBR2, GABRD, GABRG3, GAD1, GADD45A, GADD45G, GADD45GIP1, GAL, GALE, GALNT18, GALNT9, GAP43, GAREM2, GAS1, GAS2L3, GATD3, GCGR, GDE1, GDF10, GDF15, GDI1, GEN1, GFRA1, GFUS, GGT5, GIGYF1, GINS1, GINS2, GJC2, GLCE, GLI2, GLIPR2, GLIS2, GLMP, GLRX3, GLTP, GLUL, GMEB1, GMEB2, GMIP, GNA11, GNAI3, GNAL, GNB1, GNG3, GORAB, GORASP2, GPAT4, GPATCH4, GPC1, GPC3, GPC4, GPHN, GPN1, GPN2, GPR137B, GPR153, GPR155, GPR161, GPR176, GPR63, GPRIN1, GPSM2, GPX3, GPX4, GRB10, GRB14, GREB1, GRHL3, GRK2, GRK5, GRM3, GRM8, GRPEL1, GRPEL2, GRWD1, GSC, GSE1, GSK3A, GSKIP, GSX2, GTF2A1, GTF2A2, GTF2I, GTF2IRD1, GTF3C5, GTPBP2, GTSE1, GUCY1A1, GUCY1B1, GUF1, GUK1, GZMA, H2AX, HACD3, HAPLN3, HAPSTR1, HAUS1, HDGF, HEATR6, HECTD3, HELZ2, HERC5, HES3, HES4, HES5, HEXB, HGS, HIC1, HIGD1A, HIGD1B, HIP1, HJURP, HMGA1, HMGN3, HMGXB4, HNRNPL, HNRNPR, HOMER2, HOOK1, HP1BP3, HPCAL1, HRH1, HRH3, HS3ST3A1, HS3ST3B1, HS6ST1, HSCB, HSPA12B, HSPA1A, HSPA1B, HSPA4L, HSPB1, HSPG2, HTR1A, HTRA3, HYAL2, ICAM1, ICMT, ICOSLG, IDH1, IDH3G, IFFO2, IFI30, IFI44, IFIT1, IFIT3, IFNGR2, IGDCC3, IGDCC4, IGF2, IGF2R, IGFBP3, IGFBP4, IGSF8, IGSF9, IKBKE, IL10, IL13RA1, IL20RA, IL33, IL33R, IL4R, IL7, ILF2, IMP4, IMPACT, IMPDH1, INAFM1, ING4, INHBB, INO80E, INPP4B, INPP5A, INPP5E, INPP5F, INSM1, INSR, INSYN1, INTS1, INTS11, INTS5, INTS7, IQGAP2, IRAK2, IRF1, IRF2BP1, IRF2BP2, IRF7, ISCA2, ISOC1, ISYNA1, ITCH, ITFG2, ITGA11, ITGA2, ITGA5, ITGA9, ITGB1, ITGB1BP1, ITM2A, ITPK1, ITPKC, ITPRIPL1, JAG1, JAG2, JAK1, JMJD6, JPT1, JUNB, JUND, KANK3, KAZN, KBTBD12, KBTBD2, KCMF1, KCNA2, KCNA3, KCNAB2, KCND3, KCNH7, KCNJ4, KCNK10, KCNK3, KCNK5, KCNK6, KCNQ2, KCNQ3, KCTD5, KDELR3, KDM4A, KDM4B, KDR, KEAP1, KHDC4, KHDRBS1, KIAA0232, KIF14, KIF18B, KIF1A, KIF21B, KIF23, KIF26B, KIF3C, KIF5B, KIF7, KIRREL1, KLC2, KLF7, KLHDC8B, KLHL20, KLHL25, KLHL42, KNDC1, KNSTRN, KREMEN1, KRI1, KRR1, KRT75, KSR1, KSR2, KYAT3, L1CAM, L3MBTL4, LACC1, LAMA5, LAMC3, LAMP2, LAMTOR1, LAMTOR5, LAPTM4A, LAPTM5, LARP4, LAT2, LBH, LCOR, LCORL, LDB2, LDLR, LEF1, LEMD2, LENG1, LENG8, LENG9, LETM1, LFNG, LGALS1, LGMN, LHX2, LHX6, LIG1, LIMA1, LIMD1, LIMD2, LIMK1, LINGO1, LITAF, LMAN2, LMAN2L, LMNB2, LMO1, LMO4, LMOD1, LNPEP, LNX1, LONP1, LPCAT1, LPL, LRATD1, LRFN4, LRIG1, LRP4, LRP5, LRP8, LRPAP1, LRRC24, LRRC37B, LRRC40, LRRC45, LRRC47, LRRC59, LRRC75A, LRRC8B, LRRN2, LSAMP, LSG1, LSM2, LSM4, LSS, LTBP2, LY6E, LY6H, LYAR, LYN, LYPD6, LYPLA1, LYPLA2, LYST, LZTS1, LZTS3, MACROH2A2, MAD1L1, MAD2L2, MAEA, MAFA, MAFG, MAFK, MAGED2, MAGEF1, MAGI3, MAK16, MALT1, MAMDC2, MAMDC4, MANF, MAP1B, MAP2K2, MAP2K3, MAP2K4, MAP3K1, MAP3K10, MAP3K11, MAP4K2, MAP6D1, MAPK11, MAPK14, MAPK3, MAPK7, MAPK8IP1, MAPK8IP3, MAPKAPK3, MAPRE3, MAPT, MARCKS, MATCAP1, MATN3, MAU2, MBD3, MCF2L, MCM2, MCM3, MCM5, MCMBP, MCRS1, MCUR1, MDFI, MDK, MED11, MED16, MED27, MED8, MEGF6, MERTK, METRNL, METTL16, METTL22, MEX3A, MEX3D, MFF, MFGE8, MFN2, MGAT3, MGLL, MICALL2, MID1IP1, MIDN, MIEF1, MIEN1, MIER2, MIF, MIIP, MINPP1, MKNK2, MLC1, MLLT1, MLLT11, MLST8, MLX, MMADHC, MMD, MMD2, MMP17, MMRN2, MMUT, MNDA, MNT, MOAP1, MOB2, MOCS1, MOV10, MPC1, MPDU1, MPHOSPH6, MPV17, MRGBP, MRM2, MRPL11, MRPL27, MRPL28, MRPL33, MRPL37, MRPL49, MRPS12, MRPS15, MRPS2, MRTO4, MS4A7, MSH2, MSI1, MSMP, MSX1, MT2A, MT3, MTA2, MTCL1, MTG2, MTM1, MTOR, MTRES1, MTRF1L, MTRFR, MTSS1, MTSS2, MUC2, MUL1, MVD, MVK, MXD3, MXD4, MXRA8, MYBL2, MYCT1, MYDGF, MYH9, MYO1B, MYO1C, MYO1D, MYO7A, MYPOP, N4BP3, NAA40, NALF1, NAP1L5, NAPB, NAPG, NARF, NCAM1, NCAPG2, NCEH1, NCK2, NCKIPSD, NCOA5, NCOA7, NDC1, NDST1, NDUFAF4, NDUFS7, NECAB3, NECTIN1, NEGR1, NEIL2, NEK6, NELFA, NELFB, NEMP1, NENF, NES, NEU3, NFAM1, NFAT5, NFATC1, NFATC4, NFIB, NFKBIB, NFKBIE, NFRKB, NFYA, NGB, NGDN, NGF, NGFR, NGLY1, NHLH1, NHS, NIBAN1, NIBAN2, NIN, NISCH, NKAIN4, NKG7, NKIRAS2, NMRAL1, NOC2L, NOCT, NOL4, NOL9, NOLC1, NOP14, NOSTRIN, NOTCH1, NOTCH3, NOTUM, NPAS2, NPSR1, NPTXR, NR1H3, NR2C2AP, NR2F2, NR2F6, NR5A1, NRARP, NRAS, NRBP1, NRCAM, NRG2, NRGN, NRIP1, NRIP2, NRM, NRP1, NRP2, NRXN1, NSG1, NSL1, NT5C, NT5DC2, NTN1, NTPCR, NUBP1, NUBP2, NUDT12, NUDT16L1, NUP93, NUTF2, NXN, NYNRIN, OAF, OARD1, OAS3, OAT, OGFR, OGG1, OIP5, OLFM1, OLFML2A, OLFML3, ONECUT2, OPRK1, ORAI1, ORC1, OSBP2, OSBPL5, OST4, OSTM1, OTOF, OTUB1, OXSM, P2RY6, P3H1, P3H4, P4HB, PACSIN3, PAG1, PALM, PANK4, PAPSS2, PARS2, PARVA, PAXIP1, PAXX, PBK, PBX3, PCBP3, PCDH1, PCDH12, PCDH17, PCDH8, PCGF3, PCLAF, PCSK6, PCYT1B, PDCD5, PDCL3, PDE10A, PDE2A, PDE6D, PDE8B, PDGFA, PDGFB, PDGFC, PDGFRA, PDGFRB, PDIA2, PDIA6, PDP2, PDPK1, PDPN, PDZD4, PDZK1IP1, PDZRN3, PEA15, PEX16, PFAS, PFDN4, PFKFB2, PFKFB4, PFKL, PGAP2, PGAP6, PGF, PGLS, PGS1, PHB1, PHC2, PHF13, PHF20, PHF21B, PHF23, PHF5A, PHPT1, PHYH, PHYHIPL, PIANP, PIAS4, PICK1, PID1, PIEZO1, PIGQ, PIGU, PIGW, PIM3, PIMREG, PINLYP, PIP4K2A, PIP4K2B, PIP4K2C, PIP5K1C, PISD, PITPNC1, PKD1, PKDCC, PKIA, PKN3, PLA2G15, PLAGL2, PLAU, PLAUR, PLCB1, PLCH2, PLCL2, PLEKHB2, PLEKHG4, PLEKHG5, PLEKHH3, PLIN3, PLK4, PLOD1, PLPP5, PLPP7, PLXDC2, PLXNB2, PLXND1, PMCH, PMEPA1, PMP2, PMVK, PNMA1, PNPLA2, POC1A, PODXL, PODXL2, POGLUT2, POLDIP3, POLG, POLR1C, POLR2E, POLR2G, POLRMT, POMGNT1, POMT2, POU3F2, PPFIA1, PPFIA4, PPIA, PPIH, PPP1CA, PPP1R11, PPP1R12C, PPP1R14A, PPP1R14B, PPP1R15B, PPP1R17, PPP1R2, PPP1R35, PPP1R37, PPP1R9B, PPP2R1A, PPP2R2C, PPP2R2D, PPP2R5C, PPP6R2, PRC1, PRDM11, PRDM2, PRDX2, PREB, PRELID3B, PREX1, PRKACA, PRKCD, PRKRIP1, PRLHR, PRMT1, PROCR, PRPF31, PRR14, PRR16, PRR3, PRR5, PRRX1, PRSS12, PRSS35, PRSS56, PRTFDC1, PRXL2A, PRXL2B, PSD2, PSEN2, PSKH1, PSMA3, PSMA7, PSMB2, PSMC4, PSMD10, PSMD11, PSMD8, PSME1, PTBP1, PTH1R, PTHLH, PTK7, PTMS, PTN, PTOV1, PTP4A3, PTPRS, PTS, PUM1, PUS3, PUSL1, PWP2, PWWP2B, QDPR, QPCT, QRICH1, QSOX1, QSOX2, QTMAN, R3HDM4, RAB10, RAB11FIP3, RAB13, RAB1A, RAB20, RAB31, RAB33A, RAB40C, RAB8B, RABEP1, RABEP2, RABGAP1L, RABIF, RAC3, RACGAP1, RAD51, RAD9A, RAF1, RAI1, RALY, RAMP2, RANBP3, RANGAP1, RAP1A, RAP1GAP, RARA, RARS2, RASA1, RASEF, RASGRP1, RASL10A, RASL11B, RASSF1, RASSF5, RASSF7, RBL1, RBM15B, RBM43, RBM4B, RBM7, RBPMS2, RC3H2, RCBTB1, RCC1, RCC1L, RCE1, RCOR1, RCOR2, RECQL4, RELA, RELB, RELT, REPS2, REXO1, RFLNB, RFWD3, RGL2, RGS14, RGS16, RGS20, RHBDL1, RHEBL1, RHOB, RHOC, RHOT2, RIF1, RIMS3, RMC1, RMND5A, RNASEH2A, RNASEH2B, RNASEH2C, RNF10, RNF103, RNF112, RNF122, RNF123, RNF126, RNF180, RNF207, RNF208, RNF212, RNF213, RNF220, RNF39, RNF40, RNF41, RNF43, RNPEPL1, ROBO4, RORB, RPA1, RPL18A, RPL22, RPL36, RPP30, RPRM, RPS15, RPS15A, RPS19BP1, RPS21, RPS5, RPS6KA4, RPS6KB2, RPS6KL1, RPS7, RPS8, RPUSD3, RRAGC, RRBP1, RRP1, RRP9, RSPO4, RTN2, RTN4R, RTTN, RUNDC3B, RUSC1, RXRA, RYBP, RYK, S100A2, SAC3D1, SACK1D, SACK1G, SAE1, SAFB, SALL1, SAMD1, SAMD10, SAMD12, SAMD8, SAMD9, SAMTOR, SAP130, SAPCD2, SART3, SBF1, SBNO2, SCAMP5, SCARA3, SCARF1, SCFD2, SCMH1, SCML1, SCN3A, SCN8A, SCYL3, SDC1, SDE2, SDF4, SDS, SDSL, SEC13, SEC24C, SEC61A1, SELENOK, SELENOO, SELENOV, SEMA3F, SEMA4A, SEMA5A, SEMA5B, SEMA6B, SEMA6C, SEMA7A, SERAC1, SERPINF1, SERPINH1, SESN2, SETDB1, SEZ6L, SF3A3, SFN, SGCE, SGIP1, SGTA, SH2D5, SH3BP1, SH3BP2, SH3RF1, SHANK3, SHB, SHC1, SHISA4, SHTN1, SIDT1, SIGIRR, SIK1, SIKE1, SIRT6, SIRT7, SLBP, SLC10A4, SLC11A1, SLC12A6, SLC12A7, SLC16A3, SLC19A1, SLC22A23, SLC25A1, SLC25A5, SLC25A51, SLC26A11, SLC26A7, SLC27A6, SLC29A4, SLC2A1, SLC2A6, SLC30A2, SLC35A1, SLC35E3, SLC35E4, SLC35F6, SLC35H1, SLC36A1, SLC38A11, SLC38A7, SLC39A6, SLC45A1, SLC4A11, SLC4A2, SLC50A1, SLC52A2, SLC6A1, SLC6A11, SLC6A17, SLC6A3, SLC6A6, SLC6A8, SLC75A1, SLC7A10, SLC9A3, SLITRK2, SLX4, SMAD6, SMAP1, SMARCA4, SMARCB1, SMARCC1, SMARCD1, SMARCE1, SMC4, SMC6, SMG9, SMIM13, SMURF2, SNAP25, SNAP91, SNN, SNRPC, SNTB2, SNX3, SOAT1, SOCS3, SORCS2, SOS2, SOX3, SP110, SPAG7, SPARC, SPAST, SPATA6, SPIN2B, SPINDOC, SPINK8, SPNS2, SPRED1, SPRED2, SPRING1, SPRY1, SPSB1, SPSB2, SPTSSB, SREBF1, SREBF2, SRF, SRM, SRP54, SRPK3, SRPRA, SRRT, SRSF1, SRSF4, SRSF6, SRSF9, SS18L2, SSBP3, SSBP4, SSH3, SSR2, SSR4, ST18, ST3GAL3, ST6GALNAC5, ST8SIA2, ST8SIA3, STAB1, STAM2, STAT3, STAT5A, STEAP1, STH, STIP1, STK11, STK25, STK39, STMN3, STMN4, STOM, STON2, STRIP1, STRIP2, STX6, SUCLG1, SUMO3, SUPT16H, SUZ12, SVIL, SYNGR1, SYNGR2, SYNRG, SYT7, SZRD1, TAB1, TAF13, TAF3, TAF5, TAF5L, TAFA5, TAGLN2, TARBP2, TATDN2, TBC1D16, TBC1D24, TBC1D9, TBCB, TBCD, TBX1, TBX3, TCEA1, TCEAL7, TCERG1L, TCF20, TCF25, TCF3, TCF4, TCIRG1, TCTA, TELO2, TENT5A, TENT5B, TES, TESC, TEX30, TFAP2C, TFIP11, TGFB1I1, TGS1, THAP11, THAP12, THAP3, THBS1, THOC3, THOC6, THOP1, TICRR, TIE1, TIGAR, TIGD3, TIGD5, TIMELESS, TIMM13, TIMM17A, TIMM22, TIMP3, TIPE1, TIPIN, TIPRL, TK1, TKT, TKTL1, TLCD2, TLCD5, TLE1, TLE3, TLX1, TMA7, TMEM101, TMEM102, TMEM115, TMEM128, TMEM131, TMEM132B, TMEM132C, TMEM134, TMEM140, TMEM151B, TMEM167B, TMEM168, TMEM170A, TMEM184A, TMEM198, TMEM200B, TMEM200C, TMEM201, TMEM203, TMEM250, TMEM255A, TMEM255B, TMEM270, TMEM39B, TMEM51, TMEM63B, TMEM63C, TMEM74B, TMEM87B, TMPO, TMSB4X, TMTC1, TMTC2, TMTC4, TMX1, TNC, TNFAIP3, TNFAIP6, TNFRSF18, TNFRSF1B, TNFRSF21, TNFRSF25, TNFSF13, TNIP1, TNIP2, TNPO2, TNRC18, TNS1, TOLLIP, TOM1, TOMM40, TONSL, TOP2A, TOP6BL, TOR1AIP1, TOX3, TP53BP2, TP53I11, TP73, TPBG, TPD52L2, TPMT, TPRN, TPSG1, TPX2, TRABD, TRADD, TRAF2, TRAM2, TRAPPC2L, TREM2, TREX1, TRIB1, TRIB3, TRIM2, TRIM65, TRIM69, TRIM9, TRIP13, TRIP6, TRIQK, TRIR, TRMT1, TRMT11, TRMT44, TRMT6, TRNP1, TRPC4, TRPC4AP, TRPM2, TRPV2, TRPV3, TSC2, TSC22D3, TSEN15, TSHR, TSKU, TSNARE1, TSPAN15, TSPAN17, TSPAN18, TSPAN33, TSPAN7, TTBK1, TTLL12, TTYH1, TTYH3, TUBA1B, TUBA1C, TUBGCP3, TUFT1, TXNDC17, TXNRD1, U2AF2, UBA3, UBAC1, UBALD2, UBAP2L, UBE2I, UBE2J2, UBE2L6, UBE2M, UBE2Q1, UBE2QL1, UBE2S, UBE2T, UBE2Z, UBE3A, UBE4B, UBIAD1, UBQLN4, UBR7, UBXN1, UFM1, UNC119, UNC45A, UNC5A, UNKL, UPF1, UQCC2, UQCC4, UQCR11, USB1, USP10, USP3, USP46, USP49, UTP11, UVRAG, VAC14, VASN, VAT1L, VAV2, VCAM1, VEGFA, VIPR1, VPS28, VPS33B, VPS4A, VPS72, VSIG4, VSNL1, VWF, WBP11, WDCP, WDR18, WDR20, WDR4, WDR45B, WDR47, WDR6, WDR74, WDR81, WFIKKN2, WIF1, WNT11, WNT3A, WSB2, WSCD1, WTAP, XAB2, XAF1, XPO6, XRCC1, XRCC5, XXYLT1, XYLT1, YDJC, YIF1B, YIPF3, YJU2, YJU2B, YTHDF2, YWHAB, YWHAH, YWHAQ, ZBED4, ZBTB17, ZBTB18, ZBTB22, ZBTB47, ZBTB48, ZBTB9, ZC3H15, ZC3H18, ZC3H3, ZC3HC1, ZDHHC18, ZDHHC22, ZDHHC6, ZDHHC8, ZDHHC9, ZEB2, ZFAND2B, ZFHX4, ZFP2, ZFP36L2, ZFP69B, ZFPM1, ZHX1, ZIC1, ZIC4, ZMYM4, ZMYM5, ZMYND19, ZNF140, ZNF185, ZNF195, ZNF202, ZNF233, ZNF235, ZNF251, ZNF257, ZNF263, ZNF276, ZNF28, ZNF317, ZNF358, ZNF362, ZNF385C, ZNF423, ZNF428, ZNF473, ZNF48, ZNF500, ZNF513, ZNF517, ZNF521, ZNF532, ZNF536, ZNF574, ZNF579, ZNF589, ZNF598, ZNF608, ZNF629, ZNF668, ZNF687, ZNF696, ZNF697, ZNF7, ZNF710, ZNF768, ZNF77, ZNF771, ZNF784, ZNF785, ZNF787, ZNF850, ZNHIT3, ZNRF3, ZPR1, ZSWIM4
Column: 41467_2023_38044_MOESM4_ESM.xlsx-SD2b-Unnamed_1
Caption: We have performed Hi-C**1**  Supplementary Data 1-9

Paper: PMC10121654 (part 2 of 3)
